Paper: PMC8663782 (part 8 of 13)
Source: Rummagene, which extracts columns of genes from supplementary tables. Genes are given as human symbols even where the study used another organism, and not in the table's order.

Column: jciinsight-6-152288-s099.xlsx-neut_-_fluA_vs_healthy-Unnamed_25
Caption: Supplemental data set 3
Genes (1145): ELK3, UBALD2, TOR1AIP2, F3, KRCC1, AZGP1, MAD2L1BP, ENPP4, RAP2B, SH3PXD2B, KYNU, MMP9, MIDN, DUSP16, FSTL1, ZNF318, BCDIN3D, SLC25A3, HMOX1, LRATD1, APOBEC3B, LILRA5, FIS1, CBL, BICDL1, ARRDC3, CPPED1, GPR155, DIAPH1, DSP, EMP1, TRMT112, TNFSF10, NBPF11, ADCY3, CD164, PTGES2, GADD45G, STAT5A, DUOX2, GNB2, EP300, PRSS27, AKR1C1, SIGLEC14, YOD1, PCMT1, ISY1, SLC43A2, SP1, HSPB8, ESRP1, DRAM1, SLC6A14, RALGDS, UPP1, DHX32, HBA2, AMPD2, CR1, ACAP3, ARHGEF5, IL1R2, BCL2L1, MGAM, SUPT5H, ANXA2, RHOD, CLK1, SYNE2, BHLHE40, RGS2, TMEM253, TKTL1, SPTBN2, SMURF1, ARHGEF18, PIP, HNRNPA2B1, BOD1L1, RPL18, TLK1, MROH1, PPP1R15A, VASP, TRIM44, CDK5RAP2, PLIN3, CYTH4, S100A16, CXCL10, EIF1, MAL2, ELF1, MAL, ACOT9, RAB9A, MLLT11, PRDX1, LIPN, TNPO1, MOV10, H2AC25, USP10, KRT17, PADI2, ZNF185, RALBP1, LGALS3, SOX4, TRIM16, KRT13, SLC60A1, RGS14, H3-3A, RSAD2, MUC20, DMXL2, HECTD1, WFDC2, ZFP36L1, RARB, SRGN, CCR1, LST1, PDS5A, CCN1, NR4A2, BCAT1, RPL4, MIDEAS, SNX9, FADD, WASHC4, GPAT3, DUSP5, MANSC1, SEPHS2, RPL18A, KXD1, NAIP, ITGA2, ARHGAP5, IPO4, MADD, RIN2, DDX17, PITX1, ITGB1, WARS1, FUT3, ALDH1A1, SUMO3, GCOM1, MYO1F, NT5C3A, DDX21, DDX5, VNN2, PKM, FTL, LYSMD3, XDH, CSNK1A1, TEAD1, AIF1, TXNIP, CGN, ZFYVE16, EPS8L1, CCNG1, CWC25, CAP1, MUC5AC, TMSB4X, H4C3, CD48, CMTM3, ID2, MX1, ANKRD36C, GZMB, COX15, CLEC12A, PHACTR2, RAB27B, MAP3K4, EFCAB14, DUOXA1, GPRC5A, EVI2A, LATS2, AQP3, ICAM3, UBC, NDUFV2, MYH14, STX6, MTF2, MPZL1, CLEC1A, TIPE3, ZBTB38, HES1, BRPF3, RASAL2, IFITM2, HCAR2, OPTN, MT-ATP8, CTSZ, KLK7, CPA4, CKAP4, GNLY, NDRG2, SPRR3, BCL9L, LCN2, PHF12, BMAL2, ERLIN1, BCL3, TRIB2, PXYLP1, MAPK14, FAM107B, GAPDH, SIGLEC5, TJP3, PNRC1, IDI1, IFIT5, MACC1, BZW1, B2M, TMOD3, SASH1, DIDO1, RHBDF2, CLBA1, CEACAM6, NUCB1, SAP30, RAB20, C6orf132, TACC1, TSPAN2, SSH2, FGD6, PTPN3, RORA, HERC6, PLK3, IRAK3, NLRP12, TRA2B, LIMS1, AZI2, KDM4B, GBP3, RASSF2, FABP5, MCEMP1, SRF, GSN, FAM184B, TCP11L2, CDS1, HACL2, GRHL3, EEF1D, LY6K, LMNA, TLR1, C3AR1, MYO18A, C1orf116, EPSTI1, CHD6, H2AZ1, GADD45B, TSPAN6, SAT1, TMEM45B, GORASP1, WSB1, SCARF1, MORC3, RND3, TMPRSS2, HNRNPU, DCAF12, PDLIM5, EHBP1L1, SH3BP4, R3HCC1, SKIL, CYP1B1, TTPAL, POLR1C, YTHDF3, SYTL1, ADGRF1, PRNP, DNAJC25-GNG10, PRELID1, ZMYND8, WASL, JAK1, KRT80, VGLL1, JMJD1C, YAP1, RALA, PRSS22, SEC22B, IL10RA, HMGXB3, TMPRSS11A, S100A14, CD58, PSME2, OASL, BCL2A1, RPLP0, H1-0, CIITA, FNIP2, PLS1, IFIT3, ARHGAP32, SPG11, KLF5, TMPRSS11B, DNAJB9, MYO1D, TPT1, SOWAHC, FER1L6, SLC39A9, H3-3B, SMAGP, SLC39A8, BNIP2, TNFRSF10D, EIF4A3, TMEM170B, TGFA, RPH3A, SLC20A2, P4HA1, CMTM2, HNRNPF, ZCCHC2, BLOC1S1, DHRS3, PAF1, SPPL2A, PDCD6IP, HSPBAP1, PSMG2, HLA-F, RARRES1, CSGALNACT2, ASPH, ALOX5, TMEM71, SLPI, VAMP8, PRSS8, PUM1, PNPLA8, EMC9, ARPC3, CSRNP1, GALM, IL2RG, CTNND1, TLR4, SAMSN1, TNFAIP6, DHRS9, CNIH1, HLA-C, RRAGC, ISG15, USP54, GAN, PHF14, LMAN1, EGR2, PTEN, STX10, RNF145, SH3D19, NDFIP2, RPS6KC1, ATG16L2, TFEC, GSPT1, ANKIB1, PLEC, CD9, SERINC5, RLF, MARCHF7, STK26, MGAT1, FOS, B3GNT3, CLDN4, PTAFR, MXD1, CYP4F3, APLP2, ARAP2, R3HDM4, GNG2, RDX, STK38, KRT7, CTTNBP2NL, GNAQ, CASP7, CEACAM5, XAF1, ZNF766, TPCN1, TLE4, MNDA, RPS19, PLIN2, GRHL1, LDAF1, CCNC, NBR1, NCF1, VMP1, KRT18, EDEM3, RPL7A, ASAP1, VWA5A, OSTF1, CAMK2N1, KRT15, EHF, STAP2, ARHGEF12, CLEC4D, SSH1, HCAR3, TRIM22, TC2N, NIBAN1, YWHAZ, CNOT9, TOPORS, SIRPB1, PCGF5, NUMA1, RAB5C, OR7A17, B4GALT1, MAN1A2, MT-ND2, PHLDA2, SYPL1, MAFF, LRRK2, RPS4X, LIPH, PCDH1, CYBRD1, NFAT5, TRAPPC13, ST3GAL6, RPSA, GNG10, AHNAK, PRRG4, SRSF12, EIF4G2, TTLL4, SERPINB1, DUSP1, USP53, TGFBR1, BMS1, RAB31, MUC1, RPL10A, CA2, RPGR, IFI27, JUP, DDIT3, CST6, PLS3, ATP2C1, AFG3L2, EEIG1, TGFBI, SLK, TMPRSS11E, NBPF19, SBNO2, NUP98, TOR1B, PTPN13, OAS2, GBP2, ATG3, CALHM6, PTBP3, PERP, OVOL1, DNAH12, SAMD9, PLIN4, RANBP9, RIN3, NIN, CREM, MISP, ABCF1, SERPINB2, SYNJ2, FUS, RAB1A, STX18, PKP2, STK10, TPST2, SCEL, IFI44L, CD55, PIK3IP1, OCLN, SRRM2, TJP1, HSPA6, PLAU, CALB1, AGFG1, TBC1D15, EID2, C1GALT1, ICAM1, SH2D4A, SLC38A2, PGGHG, IL1RN, CNN3, PLEKHG2, FBXO38, RDH10, NIBAN2, NCCRP1, CCL3L3, SPRR1A, LMO7, HPGD, MYO1B, PNRC2, CLEC4A, INF2, HELQ, TSPAN3, CD177, SLC15A3, NOTCH2, KRT19, CXADR, OTUD7B, TRIM2, GBA1, ARID4B, PLEKHA2, PLEK, MLKL, KCTD3, ATP13A3, FNDC3A, AVPI1, TJP2, DSTN, TOP1, BTN3A1, SCRN1, CD83, IL18R1, TRIM25, RARG, RBPJ, CFB, BAZ1A, CHURC1, TFAP2C, BRD2, AFDN, USP3, USP18, VEZF1, DGKB, ABHD17C, KDM5B, SEC14L1, DDX60L, EFHC1, ABCG1, LDHA, MALL, ARID5B, BTG1, DDX60, HACD4, CHD1, MTARC1, NFE2L1, RNASET2, FNIP1, ADD3, NIT1, DCP2, ERBB3, PKN2, UBE2L6, NCR3LG1, RAB12, PADI1, JPT1, SPINK5, SEMA4D, SH3KBP1, TAGLN2, ZDHHC20, ITGB8, ALDH1A3, ZNF260, GSTP1, MT-CO1, EPHA2, TNKS2, ARRB2, FBXO32, SPRR1B, SPATS2L, IGSF6, ZNF655, TMEM106B, IL33R, EPS8L2, BCLAF1, SERINC3, RNF146, NECTIN2, ITGA5, MAP3K2, RESF1, KLK5, CD24, EIF4A1, HS3ST3B1, CALM3, SLC44A2, SLCO4A1, PHACTR4, KRT23, UGCG, OSBPL3, SDHA, PARD6B, UBE4A, MTUS1, PLAT, PLXNC1, TMPRSS4, SCAP, PSMB8, SLC45A4, GAPT, RALB, FCGR1A, CLTA, IFIT2, TIFA, ADAM9, ISG20L2, PGCKA1, IL18RAP, GPKOW, RB1, CLK4, PHTF2, STK4, TAPBP, UQCR11, DKK1, PTTG1IP, LRRC1, SYNE1, MAFB, VPS13D, DUOXA2, MORF4L2, ATP6V0B, VNN1, FLNB, FTH1, CSTF1, ATP6V1C1, CTSL, FHL2, DGKD, SMAP2, LAMB3, ANKRD13C, SMC5, ELOVL5, TPR, SLC6A8, NCF2, RBM5, CFH, CLINT1, LTB, PSCA, OAZ2, NCF4, JAML, SEC24C, IL1R1, CENPU, DDAH2, QPCT, SACK1H, RIOK3, GABPB2, NOP10, SPNS2, CLDN23, PLP2, XRN2, VIM, C5AR1, TRIM38, ZFP36, CYRIB, RPS6KA5, GNAI2, SWAP70, MYO6, GMFG, INAVA, GDF15, MUC4, FBXL5, DYNLT1, FRMD4B, TLCD2, IVL, SLA, DRC7, RC3H1, PSD3, SLC40A1, PLEKHO2, ANPEP, BMI1, CCL4L2, FCER1G, EFR3A, NPLOC4, BCL6, USF3, JUNB, KREMEN1, XPC, ITPKC, ABCA1, HIF1A, GCNT3, PIK3R3, PLAC8, RAC2, CD163, GLUL, RNF11, SDCBP2, TMEM123, LYN, FKBP5, ALOX5AP, FCGR3A, KRT78, MYD88, NFXL1, ATF6, RPS9, RILPL2, SLC36A4, S100A10, STX11, ZNF664, AMN1, SOCS3, SPAG9, BTN2A1, PALS1, NOTCH1, SLC25A37, A2ML1, RAB11A, KCNK1, CAPN2, CEP170, S100A6, PTPRH, MTPN, EXOC6B, CPEB2, FRAT2, HOPX, PIM3, NLRP1, EMP2, MUC21, CCNL1, DERA, PRDM8, FOXO3, PACSIN2, TM4SF1, CCDC50, STXBP5, SDR16C5, WAS, TXN, METAP2, CRYBG2, BACH1, PPDPF, GNG12, S100A8, PLBD1, ARL4C, PPP1R3B, PRDM5, TBP, MYO5C, ELF3, ARHGEF40, MT-CO3, AQP5, RAI14, CTSV, ATP11B, ATP1B3, CTSB, GTPBP2, RCC2, KRT4, GIMAP7, GPR82, PGK1, HMGB2, STING1, RMND5B, KLHL28, PLD1, UBE2D3, IER2, UBA6, EVI2B, PRMT5, TANC1, TAX1BP1, VASN, RBM28, FFAR2, USP6NL, HEXIM1, NARF, HCK, OSMR, VLDLR, SPTAN1, PGD, PPP1R13L, MAPK13, IL7R, LBR, CREB5, SAMD9L, THBS1, NR2C2, SH3BGRL2, ZNF217, PHLDA1, SLFN5, THOC3, PRF1, JAK2, ATP10B, MYOF, ALDOA, QKI, SRXN1, MS4A6A, LEPROT, IFI44, MYL12A, CATIP, KSR1, TMCC3, NFKBIA, GLA, ZNF552, ATG9A, TMC5, ACTG1, EPS15, BATF, SDC1, CDKN1A, NF1, FCGRT, ERI1, PFN1, FCGR3B, LIMA1, CXCR1, CORO1C, LAIR1, SGTB, SIGLEC1, IL13RA1, CAB39, CDKN2B, RGS18, CKB, HLA-DQB1, MDN1, PPL, FLT1, NABP1, CDC34, FCGR2A, GALNT5, EEF1G, IQGAP2, TAGAP, DGCR2, OAS3, ELMOD2, COMMD3-BMI1, WDR11, ANXA1, CEP97, LACTB, TRAF3IP3, LILRB4, ZNF684, MAP3K1, DOCK9, IFIT1, RFX5, TRIP10, MTMR6, KLF9, ZNF106, KLF2, SERF2, SDC4, BPIFA1, GIT2, CTSS, PABPC1, SECTM1, NIP7, MYO5B, RNASEL, TACSTD2, CRISPLD2, MTMR3, SRD5A3, MFN2, LRP10, TYROBP, TNFAIP2, EHD3, HES4, IRF1, MBNL2, RIF1, CITED2, EZR, EEF1A1, SUSD3, HBB, GOLM1, SESN3, LY6E, SACK1A, CDCP1, TOR1AIP1, TSPAN1, GK, FCAR, OSBPL9, PET100, PIK3R1, PDE8A, PAX9, ITPRIPL2, RYBP, COTL1, MUC16, DNAH6, CXCR2, CEBPB, CLEC4E, BLTP1, BCOR, FCGR2C, NECTIN4, SESTD1, TUBA1A, C9orf72, OAS1, ASAP2, TLE2, PIK3CB, WLS, LRG1, TREM1, PPP4R1, SLC16A7, KMT2A, TMPRSS11D, RBM3, EIF5B, SOD2, CSF3R, IL1B, TNFRSF10C, RASSF7, VPS39, IL1RAP, SAV1, ABLIM1, DRAP1, PBXIP1, ANTXR2, LSR, TRIM29, MTF1, NCKAP1L, UBE2J1, FAU, PSME1, MLPH, SACK1D, GBP5, S100P, DUSP14, HLA-DPA1, LAP3, CLEC5A, SMAD3, STK17B, TMEM40, CYP27A1, CSGALNACT1, LYZ, CAT, NIPAL3, ACAT2, GDE1, MCTP1, CAPZA1, ALS2CL, CFL1, OPA3, ST14, RIT1, FAM3C, RPRD2, UBL5, FLNA, PLXNB2, IGFBP3, ATP1B1, NSRP1, NAV3, ITGAM, TLE1, GM2A, RIPK4, GRN, ENO1, CXCL8, CSNK1G2, FOXN2, CHD2, RBM39, PRSS23, AGRN, HLA-B, FOSB, BTNL3, CIRSR, PITPNA, RPL35, SIRAL1, CYBA, CLDN1, CD59, NDUFB10, ZNFX1, LIMK2, CTSC, ADGRE5, KRT6A, CCL3, RPTN, CTNNBL1, ANKRD13A, PEA15, TIMM10, PCNX1, AKIRIN2, GNE, CD69, PAPSS1, UBE2S, UHMK1, EXOSC4, POU2F1, LGALS9, PJA2, PRKCD, PLIN5

Column: jciinsight-6-152288-s099.xlsx-neut_-_COVID_vs_fluA-Supplemental_File_3_Cell_Subtypes_All_Donors
Caption: Supplemental data set 3
Genes (1414): IRF1, PDE3B, RSRP1, CLEC12B, DOCK5, VNN1, MYCBP2, FTH1, SLC22A4, IL17RD, DIO2, SLC22A23, MSRB1, ESPL1, UBE2L6, SPDL1, RNF144B, RCSD1, UGT2A1, SQSTM1, SERPING1, CRISPLD2, TTN, RC3H1, ABO, PRDX1, PLCB2, ADGRF1, XAF1, ATXN7, ESRP1, TC2N, RPL18A, MAP7D1, CORO1A, SLA, GCHFR, TMPRSS11E, SPOCK2, ALDH1A3, ACTN1, RAB33B, EZR, RIN3, MYO9B, HEMK1, TAF3, CLDN4, ARAP1, FCGR3B, MCL1, CTBS, MYH14, IQGAP2, SDC4, SPTLC2, USP6NL, NR3C1, RALGDS, CXCL17, COTL1, ZFP36L1, CCND1, SATB1, SIRPB1, GNG12, RPS27L, RAB37, KLF2, SDR16C5, MPEG1, CSK, HEXIM1, PRSS27, RNF13, HSP90B1, FOXO4, USP25, SORL1, MT-ND1, KIAA1549, INKA2, MAP3K12, CHST11, ARHGAP21, TMPRSS4, LMO7, UBE2J1, ANXA9, FDX1, BEST1, CSNK1E, DIP2B, AKIRIN2, PIP4P2, PCNX1, MIDEAS, TRIM25, SLC6A6, TOR1A, ZNF267, MTMR10, UBR2, TMPRSS2, NADK, KRT80, ELF1, MAP3K2, S100A11, MAP3K5, ADAM8, C10orf105, SNRK, NUTF2, SLC39A11, ZFP36L2, ABCF1, CCRL2, TREML2, EP300, RPTN, SNCA, HLA-E, FGD4, CAMK2G, NAIP, PTPRC, PPP1R15A, CCN2, IPMK, MAPK6, OPTN, M6PR, ITM2B, NAPA, ST13, STAT1, INSIG1, ABCA1, SRBD1, OAZ1, NTN4, BACH1, ATP5PD, HSPA8, DPYD, P2RY1, MT2A, MT-CO2, LASP1, KRT24, RPS4X, S100A6, SLCO3A1, FBXO21, LUZP1, ZG16, IRF2BP2, STK40, GSTP1, TPST1, PSMB8, NHSL2, NBEAL2, KMT2A, ILF3, MET, SPINT2, TNFSF10, PAX9, UNC93B1, SIGLEC1, CSNK1D, PSMA7, DUOXA2, USP32, RPL32, LY6D, H2AC25, OGFRL1, ELL2, EPS8L1, CCDC7, PTPN3, ZCCHC2, ELOVL5, BAZ1A, AIM2, SMCHD1, SLC5A9, KIAA1143, RP2, IER3, ENO1, MAP2K6, FYB1, NMI, S100A12, ATG3, MSL2, TIMM10, CXCR1, INTS6, IFIT2, TMCO4, FXYD3, ADAR, TEAD1, TRAF3IP3, PLS3, CPD, FAM3C, MPIG6B, GAPDH, LPIN2, MAPK14, LIPN, TMEM63B, KRT7, HPGD, TRIM69, RPS12, P2RY8, GNG5, ARID5A, BRAF, PDZK1IP1, ARHGAP25, CYSTM1, SOX9, SOX4, EMP1, NCF2, RPL6, CMTM3, THEMIS2, STAT3, ANKRD22, TGFBR2, LY6E, SMS, NLRP12, KLF7, TACC1, SELPLG, SH2D3C, ARHGAP5, IGF1, ASAP2, PDK3, SASH3, ZYX, SELL, RLIG1, SNRPF, SERBP1, BTBD6, CCND3, EIF2AK4, ANPEP, OAS3, GNB4, NECTIN4, VDAC2, GLIPR1, GORASP2, CLDN12, PITX1, RNF157, SLC19A1, RUBCNL, APOL6, EEF1B2, MX1, ZDHHC18, NUB1, RIPOR2, A2ML1, SASH1, KIAA0513, ATP6V1B2, EIF4E3, MAP4K5, MYL12A, FZD6, VWA1, RSAD2, RPS14, RNF130, CLCA4, UTRN, JUP, PLAU, TLR4, DDX3Y, TRIP10, SYK, GLRX, PLEK, ZNF487, GIMAP8, DUSP6, ABTB1, HNRNPU, SLAMF7, SGK1, PSMB9, IL36G, RGS3, HSPA5, PECAM1, BOD1L1, CBL, CEBPD, DUSP10, GADD45B, LIMK2, FMNL1, CCR5, EVI2A, TAP2, RPLP1, ATRIP, VAMP5, MARF1, ARHGAP30, P4HB, BTNL3, GLUL, RPL30, ROCK1, PARP9, SAMSN1, SCN11A, CRB3, MEF2A, IRAK2, POLR2J3, TNFRSF1A, AK3, DSTN, TRIM21, RIPK4, GBP2, ITGA4, UBXN2B, PPP2R1B, MAGT1, TMEM154, MT-ND4, TGIF1, CLEC5A, TMPRSS11D, EXPH5, TMPRSS11B, SYTL3, GRM6, PCYOX1, CAAP1, ZNF57, TULP4, TRIM5, S100A4, NOP53, IER5, ERLIN1, CCM2, BAZ2B, RBKS, ZNF382, PERP, NAMPT, SACK1A, RPLP2, PARP8, DUSP14, HSP90AB1, KMT2D, HLA-DPA1, KIAA0232, CALM1, GPR153, AMD1, ITGB8, MIMS1, IFNGR1, ANKRD13A, ATG9B, STAT2, IQSEC1, RPS23, ZNFX1, TNFSF14, MKRN1, PLS1, COL9A2, MR1, FCGR2B, ITGB1, BCAS1, NDRG2, TPT1, LYSMD2, PTEN, ACACA, RNF149, DRAP1, PDZD8, PFKFB2, TJP3, DEF6, IFRD1, TASL, SIPA1L1, HNRNPUL1, S100A8, GNG10, FGD6, FLG, MAP2K2, MAPK13, NOTCH1, SOS2, CXCL8, HOOK1, PLEKHA1, RNF213, OGA, MFSD6, MT-CO3, ARHGAP45, SRGN, APOBR, ITGAM, PCDHB1, ITPRIP, RIOK3, DUSP2, RAF1, EPS8L2, HMGA2, LYST, BHLHE40, LAP3, TRAF1, RPS24, ABLIM3, BZW1, ORAI2, C1GALT1, ANKRD37, MEGF9, TGM2, GTF2B, CAST, RPL19, CAPN2, B2M, PLEKHG3, EIF1AY, H1-4, HERC6, NFAM1, HLA-C, SLC39A3, VDAC1, INPP5D, ADRA1A, GEMIN6, SSH2, MAB21L4, RASD1, CXCL5, CLCN4, PHTF1, CMTM6, ERRFI1, ABCG1, IKZF1, GIMAP2, SLC25A5, CHD1, NYAP2, FFAR2, RPL10, TRIM38, RGS2, CLIC5, NCCRP1, CIITA, BTF3, CENPU, NSMCE1, SP110, CCDC9B, APOBEC3A, VCPIP1, WDR26, FGL2, TAP1, MYO1F, POLR3GL, TNFSF15, CCL3L3, FLI1, TLR6, FAM227A, CUL4B, C1orf116, PPM1G, BICRAL, MYOF, C9orf72, CLEC4E, SLC12A6, STAT5B, GNA13, EIF5, CWC25, TMED2, ZC3HAV1, PPP1R10, TPI1, SLC44A2, PPP1R18, BCCIP, AKAP13, CHI3L1, CD274, PRSS22, IRF9, ALPK1, BIN2, ATP10B, MPP1, CCL4, MME, MACF1, TET2, GNPDA1, OAS1, RHOB, IKZF3, RPL10A, ZFAND5, NCOA4, CNN2, IL1RN, TREX1, MMP9, TMPRSS11A, GIMAP4, WASHC4, NLRC5, RASSF2, GIPC1, ANTXR2, SAMD9L, TRAFD1, IFITM3, IL1RAP, ARGLU1, DUOX2, IL1B, TSPAN6, RPL14, LILRB3, KRT19, SGPP2, NIPBL, XRN1, UBE2G1, KLF10, GPRC5A, IL23A, ARL4C, MUC1, ALDH1A1, DUSP4, MUC21, ARHGAP9, RPL39, HS3ST1, HBA2, CYSLTR1, FAM8A1, ACTR3, GRAMD2B, DDX60L, RAD51D, RPF2, ANXA3, PDLIM1, ANKRD11, SRXN1, STIP1, NCF1, HSD17B11, DUSP5, AGPAT4, DAPP1, PDCD4, PIK3CB, RERE, IVL, CFL1, EEIG1, LMBRD1, LRBA, SERINC2, BCL2A1, CIMAP1B, SPINT1, LRP10, DDX3X, RAB31, PPL, PSCA, PRKDC, PTPN6, PTMA, ZNF117, SHISA5, RND3, IRF7, ZFP36, HDAC4, MYO1B, PTPRF, NFKBIZ, KCNJ15, GPR65, FUT3, PGS1, DBNDD2, ITGB4, KLF5, ARL4D, SCEL, TNFRSF10C, FUS, FCGR3A, TOR1B, DOCK8, RBM5, RPL12, PBX2, ABLIM1, ERI1, RNF138, SEC14L1, CCNA1, PSD3, SLC22A15, AZI2, MFN2, MS4A1, DSE, TRIM26, SYNE1, STX10, HLA-F, BAG3, PLEKHO2, ANXA1, RTP4, CDC42SE2, CHST15, CLDN7, SPNS2, HLTF, LRFN1, ARHGAP32, FBXO32, ELF3, C1orf162, RUBCN, TRIM16, TMSB10, CLEC2B, CD83, PML, WWC1, TNFAIP3, CEACAM3, RNMT, LONRF2, FAM110A, SH3PXD2B, WDFY3, FHL3, SLC6A14, SAMHD1, TDRD7, SLC38A2, MNDA, CDC42SE1, ADD3, PALS1, WASL, TNRC6B, IKZF2, RPS2, ABHD2, AFF1, CASP8, SERF2, CTNNA1, EVI2B, NINJ1, HOPX, SLC35B1, MT-CYB, TNFRSF1B, PARP14, WDR1, ACSL4, HAPSTR1, RPS7, YOD1, ERBB3, TTC9, DCAF8, RPL41, ATP6V0A4, ASAH1, NT5C3A, RASEF, CCDC50, MSN, IRS2, CLEC12A, SLC2A13, RAP2C, RPS28, DSC2, SLC2A14, BMP2K, EIF2AK2, SAT1, CDH23, PI3, COXFA4L3, SNRPD1, BST2, ZNF217, COX5A, PHF11, RPS10-NUDT3, TYMP, KRT17, GRB7, UBTD2, IGFBP3, TRANK1, HELZ2, PDIA4, MUC20, TGFBR1, CTTNBP2NL, FEM1C, EEF1A1, SH3D19, ELP5, HSH2D, UPK1B, PEA15, FPR2, ZNF200, EHD3, HSP90AA1, SBF2, HLA-A, GBP1, CFLAR, PHC2, GTPBP2, PCF11, CREG1, ATP11B, HCAR3, BRD2, RALA, PIGR, LIAS, TSPAN14, HAL, SDCBP, PHF12, KAZN, FAM53C, ST3GAL4, RPL35, WIPF1, GRB10, RPS25, MPLKIP, HSPD1, GPR82, ARHGAP26, RPS5, SIK3, SPRR1B, TRIM2, TRIP12, HAS2, PRSS8, A4GALT, RPL34, PCDH1, CNEP1R1, CYB5D1, C5AR1, CXCR2, TNFAIP6, DDX17, KLK10, PHLDA1, PTGER4, DENND3, DGKD, SPATS2L, RAB24, SRD5A3, CDKN2B, RHCG, TMEM71, C12orf75, RICTOR, RCOR1, IL1R1, LRRC8E, KIAA0319L, SRF, IRS1, BUB3, PLCL2, LAPTM5, XPO6, LAT2, SPRR3, SGTB, PSAP, CD53, CREM, LPGAT1, FAU, IGF2R, CXCL2, RNF19B, CCT6A, DDX24, WARS1, TENT5C, RYBP, MT-ND3, MYO6, MT-ND4L, TMEM184B, TSPAN3, SORBS2, TBC1D14, CSMD2, SETX, RDX, SLC15A2, CMPK2, MZT2B, SLC44A4, SPRR2D, PRKCB, SH2D4A, NIBAN2, VPS13D, NLRP1, KRT13, SNX9, MAP3K4, CTSS, PPFIBP1, SOD2, CFD, S100A16, EPHA2, RPS15A, C16orf54, MOB1A, C6orf132, TMEM134, ITPK1, RPL37A, DDIT4L, GCA, HSPB8, TACSTD2, MYO18A, RGS19, PDE12, ATG16L2, RPL21, ZNF708, TLR8, RPS18, FGFR2, RPN2, SMAP2, SLC9A4, STX11, ZBTB26, CAPN14, CHSY1, RPL18, SET, EXOC6B, RPL4, MTUS1, CSF2RB, COG6, ETV7, CLEC7A, NEDD9, CCDC71L, ADM, UBR1, TCTN2, CD93, ADGRE5, RPL29, CAMK4, RPS11, TSC22D3, SLC26A9, NSA2, IFIT1, RPL35A, IRAG1, MAML3, PARD6B, BCL3, PCYT1A, LPCAT2, RBPJ, KDM5B, POLD3, C3AR1, SNX33, KIAA0040, EPSTI1, TMEM123, TRAF4, FNIP1, IL18R1, NAP1L1, TSPAN1, TMEM164, CASS4, ATMIN, NR4A3, ALAS2, CCNC, SNRPD2, GABRP, PLXNC1, ZNF516, ELOB, CTNND1, TMCC3, HLX, MAGI1, PXN, IFI16, RNASE7, KHSRP, VMP1, RPL13, PROK2, APOL2, CDK16, SUN1, FCGR2C, CRYBG2, RNF10, KRT18, NCOA2, ISG20, SEC31A, MAP3K1, NCKAP1, RHOV, HILPDA, EHMT2, MAL2, SNN, MUC4, CNN3, BTG1, PPIF, MYO1E, PTK2B, PHIP, ST8SIA4, ASPRV1, PARP12, RMND5B, EEF2, RPS6, SP100, EGLN1, PIK3CD, LGALS8, ITGB2, IFI44L, WTAP, S100A10, DNAJC10, JCHAIN, CNKSR3, GLB1L, PTPRCAP, RPL15, APAF1, NEDD4L, CXCL6, AGR2, GBP4, OSM, CDKN2D, TPD52L2, IL1R2, FRK, LRRC25, EHF, VGLL1, PFDN1, RPS8, MLKL, LIPH, MSL1, SNX27, MAPKAPK2, IFI44, MCRIP1, NDEL1, BCL2L1, SETBP1, FRMD6, RPL9, ANKRD44, VEGFA, CYTH1, PAK1, NCOA1, ARHGEF40, DNAJC25-GNG10, TAB2, SKIL, YBX1, PLXNB2, ETV6, QPCT, NAGK, LAMC2, MT-ATP6, HMGB1, H2AC6, PTGES3, RDH10, RNF223, CKAP4, DSP, ITGA5, H3-3A, RPL13A, BAZ2A, HRH2, ZNF426, CYTH4, RNF24, IFIH1, OAS2, BRCA2, MBNL1, RPL27A, SLC25A37, DTX3L, ANXA2, CSNK2A2, RBCK1, NUDT16, CES1, MMP25, MX2, SFT2D1, HRH4, TENT2, UBALD2, DOK3, LNX1, ZNF850, NECAP2, EMP2, HSPB1, NAV1, NFRKB, CXCL1, PABPC4, SULF2, RFK, SNX20, UXS1, IFITM1, TNFSF13B, IL17RA, CASP4, ACOT8, CELF2, BTN2A1, KRT16, PLAT, LAMTOR1, HNRNPA1, PLXDC2, ATP6V1C1, PTP4A1, STATH, LPIN1, NIN, SLC26A4, HERC5, FOLR3, NSMAF, SERPINB13, CDS1, HECA, RGS18, GCNT3, IL36A, LIN7C, HBB, ANKRD13C, FNBP1L, AKNA, AHNAK, ATP5F1A, NABP1, PGCKA1, ZBTB16, JMJD1C, SPINK5, TTC21A, MIER3, ATP1B1, APBB1IP, PREX1, EEF1G, B3GALT5, HECTD1, SERPINB1, RPLP0, SDC1, FTL, TBC1D1, KCNK1, SPIB, KRT15, DHX58, ATOSB, LY6K, SPAG9, KRT4, CD44, PELI1, KLHL2, DOK4, EPN1, CEACAM6, ARL10, NFKBIA, KLK13, NPM1, POLR1A, GNL3, VSIR, RPS15, CARD8, PTPRE, SBF1, MAN2A2, TINAGL1, KPNB1, FEM1A, PHLDA3, USP15, RACK1, CSF2RA, MYLIP, SEMA4D, HEG1, RPS3A, CSRNP1, ELF2, RPS19, LILRA5, LRRK2, ADCY7, CKB, FMO2, TLR1, RPS3, STUB1, AGFG2, ITGAL, CHKB, MTAP, RPS13, GPRC5C, MAFF, RASGRP2, MTMR3, DEXI, CSF3R, CPEB2, HBA1, HIPK3, KRT6A, NOTCH2, LGALS3, MSL3, ECM1, USP18, OASL, ZNF468, RPL26, LRRFIP1, SP140, LY96, RARA, TTPAL, MKNK1, MLPH, BLTP1, CD200R1, ASPH, STK17B, PARP10, WFDC2, HSPH1, CSDE1, PTAFR, LDHA, RPS27, TJP1, JARID2, RIGI, SLC60A1, IRF8, ARFIP1, TUT7, PLPP3, DDAH2, CLEC1A, CYTIP, CHD2, RASSF7, SERTAD2, EVPL, MAL, SPINK1, CXADR, DDX60, KRT78, WSB1, AGO4, SRGAP1, SLPI, CSTB, TRIM22, IFIT3, TRPM4, SPRR2A, HLA-DPB1, UTY, MIER1, TJP2, PPIA, ARID4B, DHX36, DYNLT1, ICAM1, RASSF3, CHDH, PPP1R3B, TNFRSF21, TMEM40, ZNF431, CCL4L2, RASSF5, PTPN13, LMO2, RPS20, NPC1, ALOX5AP, RNF39, ATP11A, RPL5, ITGA2, CCL3, MYO5B, FBXO25, RPL8, PARP4, PELI2, TRIB1, UBE2D3, AQP5, GNE, STX3, LHFPL2, FOS, TOP1, PRXL2C, MARVELD3, APOL1, MEFV, PLSCR1, PADI1, MAX, H1-2, AMOTL2, GAB2, CEP170, AP5B1, TM4SF1, RPL11, CD163, DSG2, TLR2, IL18RAP, FBXL5, NCKAP1L, TM9SF3, RPS16, IFI6, CBLB, FCAR, CLEC4D, GOLGB1, HNRNPC, NFAT5, ANXA2R, CHD7, MYD88, CLIC1, TOR1AIP1, STAG2, FKBP5, HLA-B, ERO1A, CUL4A, FOSB, FUT6, PPDPF, JOSD1, EIF5B, MACC1, CCL2, YAP1, PRDX5, DNAJB1, ISG15, CEACAM5, SLC25A23, F3, CENPF, ZBP1, ZNF429, LAD1, ACOT9, PARD3, DENND5A, NCOA7, IL6R, MBP, IL13RA1, PDP1, RASAL2, GCLC, G0S2, IFIT5, PPCDC, CALM2, PIK3IP1, MYL6, ATP2A2, GAPT, ST8SIA5, CEACAM7, CSNK1A1, CRNN, TXNIP, MUC22, GBP5, HBP1, WWC3, SAMD9, DOCK11, BTN3A1, CD24, MTPN, MUC16, SLC23A2, CLOCK, GALNT6, LCN2

Column: jciinsight-6-152288-s099.xlsx-neut_-_COVID_vs_fluA-Unnamed_5
Caption: Supplemental data set 3
Genes (1039): GTPBP1, GOLGA4, MMADHC, PA2G4, CSK, PCYT1A, BOD1L1, S100A11, NSD3, AFF4, NFKBIE, FCER1G, C3AR1, SNX27, PHC2, NDE1, ARK2N, VOPP1, CAP1, SAT1, TSC22D3, TAP1, STAT4, SLC35F5, RPL21, KIF5B, SP110, MTMR3, TNFSF10, DRC8, RBCK1, TPI1, TPM4, DGKD, CHIC2, MS4A6A, PHF12, TLR5, KYNU, MYL12A, SLC19A1, GSN, MAN2A2, LILRB1, CCL3L3, RNF149, IRAK3, SPRR3, TGFBR2, DMXL2, VNN1, BTG1, WDFY3, AKR1C1, MYH9, NFE2, POU2F2, PLXNA2, DPP8, MKRN2, IL18RAP, GNAQ, CMTM7, PHF11, PDCD4, SEC14L1, SIGLEC10, DCP2, IFI44L, DNMBP, MXD3, PFKFB3, SETX, IL1R2, STK40, AKR1C3, FCGR3B, PTEN, GNA13, NCOR1, KMT2E, NCF2, PRDM8, CEMIP2, AKAP13, RPL34, CHST15, RTP4, MTPN, PDE4B, CLEC12B, IRF9, RPL23, SERF2, ELAVL1, CAMKK2, MAP3K8, MAP2K1, CNN2, PPL, EEF1A1, POU2F1, VCPIP1, RIGI, RASSF2, DCP1A, MAL, MFN2, TANK, TNFSF13B, GLIPR1, OSBPL8, NCOA6, LYPLA1, TYROBP, TOMM6, MAML3, OGA, LPGAT1, HIVEP1, CHD1, RNF144B, MEF2A, GNB5, STXBP3, PDZD8, ANTXR2, FYB1, MAPK8IP3, UTRN, NIN, NCKAP1L, CD163, RAB43, RPL13A, BTG2, TPST2, ARHGDIB, INKA2, ITPKC, RNASET2, SMCHD1, CHD7, IFI6, CRISPLD2, ZC3H12A, KDM5A, VPS37B, PIP4K2A, TMEM123, RAP2C, PLSCR1, CYBRD1, SIGLEC14, PLIN3, LRRC25, IFNGR2, FLVCR2, PPP1CB, IL1B, TNPO1, DNAJC5, UBR4, NADK, CMPK2, PTMA, LEPROT, ASB6, ETV7, SAMD9L, PHF3, MNDA, SORL1, ARPC1A, PIK3R1, IRF7, ZFX, PTPN12, NECTIN2, KLF7, MGAM, PAG1, RAE1, SIVA1, SMAD2, XAF1, SWT1, KRT17, PET100, PROK2, LDLR, VCL, METTL9, FCGR2C, NR3C1, MSL3, CPD, DAPP1, PHIP, RCOR3, HLA-B, LILRA5, RILPL2, UTY, KCNJ15, KRT78, IFITM1, HSPD1, TIMP1, WSB2, ZNF106, STAT1, ATG12, SPG11, IFIT3, BAZ2A, RALGPS2, LYST, GCH1, BTN3A2, IFIH1, HLA-C, FCGR2A, GDE1, CEBPB, LNPEP, LYN, RGS18, HLA-F, NOAZFP, CHSY1, SPEN, DUSP16, TLK1, ATP6V1B2, APOL6, JARID2, CDKN2D, MT-CYB, RPS6KA3, TRPM2, H1-4, RPL26, TRANK1, TET2, PRCP, WDR26, POLR1H, GNG2, SCEL, ISG20, RNF145, CFAP45, PTGER2, RAB29, OSER1, TES, ZCCHC2, PARP8, PI3, ABHD5, RAB31, HAS1, FEM1C, IFIT5, IL33R, GYG1, UBE2H, RPS24, CACUL1, ATP13A3, CAB39, PRKAG2, TUT7, SHISA5, KLF13, JCHAIN, CD14, EIF2AK2, HDAC4, RUNX1, HPGD, SMAP2, CNEP1R1, ZNFX1, MAPK1, VEGFA, KIF27, IRS2, CD53, LITAF, RBMS1, ZDHHC18, CTSL, SLC71A2, TMEM154, CYTH1, DUSP1, KRT13, CXCR2, DPYD, NLRP3, MYO1F, SNRK, LY6E, DCXR, HERPUD1, MBP, PPP4R1, KDM7A, CAMK2G, TAB2, ZDHHC20, NAGK, TXNIP, AGFG1, VASP, OAS1, AFF1, IL18R1, RPS25, RPL15, ARLN, DDX3Y, IL16, CBFA2T3, GAS7, MCL1, GPR132, CCL3, IL1R1, SLPI, IRAG2, MAP2K6, MS4A4A, OTUD5, PSMB8, NCOA4, RPLP1, PPP1R12A, PLEKHG3, STIM1, TGFBR1, SLC22A15, KLF3, SPTSSA, JUNB, TBC1D8, FAM53C, REL, PSMB9, CDC37, KLHL21, BCL2A1, BLTP1, PTPRE, WIPF1, IFIT1, CD55, TIA1, WASF2, RBPJ, SCO2, ERN1, EVI2A, MAP3K2, IL17RA, IGF2R, RPL8, STAT3, NATD1, ANKRD44, NLRP1, MBNL1, GNG10, ZC3H7A, CCDC7, ITGB2, MBD2, UNC93B1, NUCLEOLIN, TMX4, SLC9A1, RPS4X, UBR5, KIAA0040, PIM2, OAS2, TLR4, SYK, LILRA6, PPP2R5C, CTSS, PML, ZFP36, SEMA4D, RERE, MAP3K11, STAT2, OAZ1, KDM1B, JMJD1C, MCTP2, DOCK8, ELOB, CFD, USP18, BTN2A1, MAPK14, MACROH2A1, RBKS, LGALS3, TGM3, ZBP1, ZC3HAV1, JOSD1, LIMK2, VPS8, GAB2, S100P, SERP1, NBPF20, WASHC4, GAPDH, THBD, SULT1B1, FGD4, SKAP2, CA2, SLC2A14, ECM1, PFKFB2, SEMA4A, OTUD1, IER3, KRT19, KLHL2, TACC1, ANAPC4, GABPB1, RABGEF1, TMPRSS2, IL13RA1, MSN, PPP1CA, HIF1A, HS3ST3B1, GIMAP4, GALNT2, PDE4D, ETS2, TUBGCP3, WAC, HRH2, MAFF, HRH4, AP5B1, FFAR2, EDEM3, DNAJB11, GTPBP2, ATP11B, RICTOR, ARHGAP25, APOBEC3A, USP15, ALPK1, CLIC1, SFT2D1, PLAU, KRT4, RAB11FIP1, RPL11, CD164, CTDSP2, FGL2, XIAP, DHX36, SGK1, OSTF1, PHKA2, SRI, DNAJC25-GNG10, PGS1, NBN, CASP1, TP53BP2, BATF, GBP2, ORM1, SAMSN1, PCTP, FERMT3, MKRN1, ADAR, TPM3, KDM5B, HLA-DPA1, LPAR6, ADD3, IFI27, SLC15A4, HSH2D, IFNGR1, DEF6, NFE2L2, TMSB4X, SORT1, ACAA1, GRB10, B4GALT1, CASS4, ZNF117, FOSL2, PRR11, ATG16L2, ELF1, MARF1, FBXO25, ABHD2, MT-ND3, CREBBP, WSB1, MT-CO2, CSNK1A1, CHMP5, PCMTD1, ZNF608, NT5C3A, SULF2, LRRK2, TMEM140, ST8SIA4, IFI44, STXBP5, SOCS3, BCL11A, TOR1AIP1, ANXA1, SMURF2, C1GALT1, SERPINB1, ABCG1, MUC21, C3orf62, UBE2J1, ERV3-1, HEY1, CTBS, PARP12, FCHSD2, MACF1, MAPKAPK2, PCF11, MIMS1, CD48, MYD88, CXCL5, RPGR, GLT1D1, CXCL8, REEP5, CAPNS1, ITPRIP, SDCBP, HMGB2, PITX1, CCL4L2, SUSD6, CDCP1, PPIA, SLC25A37, ZNF267, TDRD7, CLEC12A, N4BP1, LMO2, USP22, LIPN, SLC51A, ARHGAP30, GPCPD1, MME, TRIM25, ELF3, MMP25, MAP2K3, PPP1R3D, MAP3K1, UBAP1, PIK3CD, NBPF10, BIN2, ZNF774, TAGLN2, PPP1R18, YPEL1, NAMPT, GSTO1, MDM2, CYTH4, RELB, SLAMF7, CSF3R, RPS8, ST3GAL1, AKT3, IFI16, ACTR3, MED13L, PPP4R2, EIF1AY, CMTM6, GAPT, PPP1R10, TPST1, PSEN1, FAU, FBXL5, ARFIP1, KLF10, TREX1, STK38, HSPA6, HBP1, SERPINB9, FAM107B, H2AC6, RPS28, UBE2R2, TMEM71, C6orf62, VSIR, EMP1, DDX60, MAOA, FOXO3, ATP9A, EFHD2, SH3BGRL, COXFA4L3, DSC2, VIM, IL1RN, TGIF2, CEP350, CSF2RA, CD59, CEBPD, KIF1B, RMND5A, NAAA, HECA, RNF44, F5, HLA-E, GNAI2, ATP11A, TBC1D23, B2M, COLGALT1, RNF213, ROCK1, CSGALNACT2, IER2, ISG15, C1orf162, SERPINB2, SLC38A2, SAMD9, MEGF9, STAG2, BAP1, LCP1, GIMAP2, LRPAP1, GADD45B, TLR2, MLLT6, SELPLG, PIAS2, TM4SF1, GLRX, FOSB, USF1, SGSH, ANKRD36B, HSPB8, RPL7, GSKIP, INTS6, FGR, PTPRC, ABCC5, RASSF5, MLKL, SSH1, IQGAP2, USB1, MAP3K5, RAB20, EPSTI1, ENC1, CYBA, MARCHF6, HERC5, OXSR1, MED13, UBASH3B, FCRL1, UBR2, TSPAN14, AGO4, CCL2, CDC42SE1, SLC1A3, RAB18, TGM2, BACH1, VWA5A, LPCAT2, NAB2, DRC7, SASH3, ADM, SMPDL3A, UBC, MX2, MXRA7, IGF1R, ECE1, SOS2, BCAT1, OASL, MTHFD2, IQSEC1, INPP5D, SLC38A1, TRIM22, CHD2, CXCR1, MAML1, PARP9, CCDC71L, SLCO3A1, PLXDC2, ADGRE2, INPPL1, PPP1R3B, GRK6, COL9A3, PPP1R15A, KIDINS220, TBC1D1, ALDOC, A2ML1, ICAM1, TNFRSF10C, RPS18, CDKN1B, TOPBP1, NR4A3, ZMIZ1, PTP4A1, TRIM38, OGFRL1, BNIP2, ABCA1, GCA, QPCT, S100A8, AGO2, EP300, CASP4, TOR1AIP2, PRDX5, AKAP9, MTF1, CTNNA1, EVI2B, PBX3, NMI, MPZL1, ASAP1, G0S2, ARHGAP45, MSL1, KMT2D, RPLP0, MAP7D1, DDX17, IFITM3, LASP1, KRT15, CD69, PHF20, INTS6L, STX11, FOLR3, IST1, PSMD12, ZNF217, RPS15, SLA, SLC6A6, MED11, STK24, UBN1, SYNE1, NFKBIA, NAIP, HLA-DPB1, HELZ2, R3HCC1L, LAP3, SNX3, FKBP5, ANXA3, SLC44A2, LRRFIP1, UBE2L6, DOK3, DDX60L, RPLP2, PCNX1, ITPK1, RPL41, GK5, ACTB, HSP90AA1, MYO18A, ARHGEF6, ZFP36L1, AZI2, FBXW2, UXS1, SPATA13, GOLPH3, DENND3, KPNB1, HCAR3, NCOA1, REPS2, PLAC8, FNIP1, PDGFC, BAZ2B, BTN3A1, RACK1, ITM2B, KCNMA1, SPRYD4, PLCL2, CHMP1B, GIT2, WASHC1, CTNNB1, RAP1B, TMCC3, IRAG1, PPCDC, CMTM2, CHPT1, GLG1, RNF10, SRPK2, USP32, RNF146, DAAM2, CHI3L1, PLEKHO2, BLTP2, S100A12, NOTCH2, NFATC3, TLR8, ARG1, RCHY1, CLEC4E, SLC12A6, ARAP1, ARID5A, FTL, PAPSS1, CDC42EP3, MX1, ARHGAP9, MEFV, HAPSTR1, ALPL, C10orf105, PLEK, PIM1, HSD17B11, CFL1, DENND5A, SSH2, SH2D3C, CBL, PLEKHM3, TMED8, ANKRD11, PTPN7, LTF, CCDC69, ABCA7, CD93, POLR2B, ADAM8, SYNE2, SLA2, LGALS8, HSPH1, APOBR, CORO1A, RNF24, NECAP1, IFIT2, ZNF429, SLC49A4, RPH3A, ASAH1, LYSMD2, RIPOR2, PTAFR, CARD6, RIN3, ETFRF1, ZFP36L2, OSM, SP1, LPIN1, TMSB10, HIPK3, PREX1, NCOA2, KLF9, CLEC4D, HLA-A, PARP14, ACSL3, SP100, S1PR1, CCL4, ITGA4, ELL2, RC3H1, REC8, TECPR2, RARA, BRD2, DTX3L, PECAM1, GALNT3, HAL, TAP2, SVIL, ARHGEF40, MSL2, SON, RAF1, TAGAP, ANKRD17, MAU2, IPMK, HERC6, DDAH2, GNPDA1, IGFBP7, LGALS9, RPL18A, CSRNP1, TAOK3, ANKRD13A, TDRD9, ASPH, RPL4, STX3, SPOPL, CYSLTR1, TMEM164, LTA4H, CCRL2, PAK1, NUB1, EMC7, DIAPH1, IL6R, TPD52L2, ATP2A2, TNFAIP6, IDI1, CYTIP, IL15, GNG5, C16orf54, HK3, OAS3, CKAP4, FMNL1, WLS, COTL1, CCND3, DHX58, SPINK1, ALOX5, OLAH, CNP, NFAM1, KREMEN1, ITGAL, S100A6, USP6, IGSF6, PSAP, FURIN, TNIP1, BST2, CREM, MT-ND5, ERI1, HIPK1, VPS13D, FLNA, PLXNC1, UBALD2, ARRDC4, ATG14, PIK3CG, CFLAR, RSAD2, TMPRSS11D, CD83, KLF2, HAVCR2, FOSL1, CNOT6L, RHOB, CLK1

Column: jciinsight-6-152288-s099.xlsx-neut_-_COVID_vs_fluA-Unnamed_15
Caption: Supplemental data set 3
Genes (11): HLA-C, CD53, KIAA0319L, OASL, TMEM123, GADD45B, RPS29, ABCA1, EIF2AK2, NFKBIA, IFIT1
